Paper: PMC8551014
Gene lists read by software from the paper's tables and supplementary files (Rummagene). Names were converted to human gene symbols, whatever the organism studied; row order is not kept.

Column: NIHMS1721004-supplement-Supplementary_Data.xlsx-2-Gene_names
Caption: and search parameters, in addition to the complete proteomic dataset can be found in **Supplementary Dataset 1**  Complete proteomic data set for kinome selectivity profiling using HEK293T and HCT116 cells treated with inhibitors 2, 3, 6, 7, PAIR1, KIRA9, or PAIR2. Relevant for Fig. 4a, Supplemental Fig. 9, and Extended Data Fig. 8
Genes (197): MAP2K1, NEK3, MYLK, CAMK2B, ULK3, SIK3, GSK3B, STK10, PRKAA2, FGFR2, AAK1, EPHA6, ERN1, FRK, YES1, LYN, AURKB, IGF1R, EPHA4, MTOR, KIDINS220, EEF2, AKT2, PHKG2, CDK12, TYK2, MST1R, EGFR, ACVR1B, PRDX3, CHP1, NEK9, BMPR1A, MARK3, EPHB4, CLK1, TRIM28, AKAP12, RPS6KA4, DNAJA3, MAP2K5, MAP3K11, PKN1, PHKB, MAPK8, STK38, PTK6, TBK1, PXK, MAPK9, NSF, RPS6, AP2A1, ADCK1, LIMK1, PKMYT1, CLTC, RCC2, MAP3K4, TOP2A, PRKG1, EIF2AK2, TEC, STK24, JAK1, CLK2, PRKD2, EPHA7, STK33, CSNK1A1, MAP2K6, PRKCQ, ACSL3, CCNB1, PRKAB1, ACVR1, PLK1, GAK, PDCD10, BUB1, MAP4K5, CAMK2D, STK3, MARK2, PRKCSH, BMP2K, PRKAA1, FGFR3, CDC42BPB, CDK2, MAP2K3, MAP4K2, PRKAG1, TLK2, CPNE3, EIF2AK4, PHKA2, SLK, PAK4, TNIK, EPHA1, HINT1, MAPK3, PRKDC, NEK2, CAD, AKT1, STK26, TGFBR1, MET, PARP1, AURKA, FLT4, MAPKAPK5, WEE1, MAP4K4, EPHB2, PTK2, CAV1, CHEK1, YWHAG, PRKD1, RPS6KA5, RPS3, CSK, MAP3K2, STK25, SYK, GSK3A, RIOK2, MAP3K5, RPS6KA2, NPM1, SFN, RIPK2, GRB2, PRKAR2A, CLK3, STK4, FER, PTK2B, CDK9, RPS6KA1, HCK, PRKCD, MAP4K3, TRAP1, TNK2, TLK1, NUAK1, MASTL, PHKA1, CDK13, DAXX, TOP2B, PEBP1, IRAK4, IKBKE, ABL1, CAMKK2, DDR1, PLK4, AXIN1, MAP3K1, MAP3K3, LATS1, MACROH2A1, INSR, AP2A2, CCNH, STK38L, AP2B1, PRKACB, EPHA2, MERTK, CDK5, SIK2, BRSK2, PRKAG2, YWHAZ, RPS6KA3, MARK1, NEK1, TRAF2, MAPK1, CAMK2G, MELK, ABL2, VDAC1, MAP2K2, PKN2, PRKD3, CDK7, CSNK2A2, SRC, FYN, CHEK2

Column: NIHMS1721004-supplement-Supplementary_Data.xlsx-3-Gene_names
Genes (203): FER, MACROH2A1, EIF2AK2, EPHA2, CHEK1, DAXX, STK25, PXK, MAP3K4, AKAP12, EEF2, ACVR1, CLK2, CDK13, CDK12, FLT4, ABL1, MELK, MST1R, HCK, TOP2A, PRKAA1, PRKACB, PRKAR2A, CLK1, PTK6, MAPKAPK5, SYK, TLK1, AP2B1, MAP2K3, PHKA1, MARK2, STK33, ULK3, RPS3, CAV1, VDAC1, SRC, AXIN1, PAK4, EIF2AK4, BMP2K, SIK2, RIPK2, PRKAG2, TBK1, STK26, MARK3, NUAK1, RPS6, CLK3, PGAM1, PRKD1, MAPK8, LIMK1, MASTL, NEK1, MAPK1, DDR1, NEK2, MERTK, CSNK1D, LYN, WEE1, PLK1, STK10, CDK2, AP2A2, RPS6KA2, MAP3K2, ACVR1B, BUB1, PRKCD, EZR, CAMK2G, PRKCSH, MAP2K6, STK4, CAMK2B, EPHB4, RPS6KA1, STK38L, TNIK, IRAK4, MTOR, IKBKE, NSF, PRKDC, MAP3K3, STK38, TNK2, ABL2, AURKB, HSPB1, RPS6KA3, PRKAB1, GSK3B, EPHA1, CCNK, STK3, AKT1, EPHB2, MAPK3, AURKA, MAP2K1, YWHAG, DNAJA3, GSK3A, FGFR3, MAP3K11, YWHAZ, PHKB, PTK2, EPHA7, MAP4K5, JAK1, NPM1, EGFR, MARK1, DSP, FGFR2, TRAF2, CDK9, FYN, FRK, MAP4K4, MAP2K5, SLK, CHP1, RPS6KA4, LATS1, PRDX3, PHKA2, AP2A1, BRSK2, PEBP1, CDC42BPB, PKN1, MAP3K1, PRKG1, EPHA4, CAD, PARP1, GAK, NEK9, STK24, TRIM28, CDK7, ERN1, EPHA6, PLK4, SIK3, IGF1R, TEC, AAK1, BMPR1A, YES1, MAP4K3, TRAP1, KIDINS220, CSNK2A2, MET, ACSL3, TOP2B, INSR, HINT1, CAMK2D, MYLK, SFN, PRKD3, MAP4K2, CAMKK2, PRKCQ, CSK, CCNB1, CLTC, NEK3, CHEK2, MAP2K2, MAPK9, PKN2, ADCK1, GRB2, TYK2, CDK5, RIOK2, TLK2, PRKAG1, RCC2, MAP3K5, CCNH, PDCD10, PTK2B, PRKAA2, PRKD2, CSNK1A1, RPS19, PKMYT1, RPS6KA5, PHKG2, TGFBR1, AKT2

Column: NIHMS1721004-supplement-Supplementary_Data.xlsx-6-Gene_names
Genes (204): CCNH, ADCK1, NEK1, PAK4, PRKAR2A, MAPK1, PGAM1, BMP2K, NPM1, BUB1, CHEK2, HINT1, STK33, PRKAG1, MAP2K3, CAMK2G, CSNK2A2, AURKB, LYN, PHKG2, PHKA1, TNK2, GAK, RPS6KA1, ACVR1B, MAPK9, STK38L, MARK1, TEC, EPHA7, YWHAG, CAV1, MAPK3, TRIM28, EGFR, FGFR2, MELK, MAP2K5, NSF, PEBP1, MYLK, MAP4K5, PRKCQ, MAP2K6, MAP2K2, CAD, EEF2, LIMK1, CAMKK2, PHKB, RPS6KA2, CLK2, MAPK8, GSK3B, VDAC1, AP2A1, HSPB1, PRKCD, KIDINS220, PLK1, PRKAG2, CHP1, MERTK, EPHA2, BRSK2, EPHA1, MAP3K4, PRKD3, SYK, RPS6, EIF2AK4, CLTC, RACK1, ABL2, FYN, MARK2, RPS6KA3, RCC2, CHEK1, RPS19, GRB2, BMPR1A, DDR1, MAP3K5, CDK12, SIK3, TRAP1, HCK, PRKDC, DAXX, AAK1, EPHB2, RPS6KA4, CDK13, PLK4, ERN1, SLK, PTK6, MACROH2A1, MAPKAPK5, EPHA6, MAP4K4, STK38, MET, PDCD10, GSTP1, SIK2, TBK1, YES1, STK10, CDK2, SRC, RIPK2, ULK3, CDK5, PTK2B, STK25, PRKAA1, PRKAB1, EPHB4, IGF1R, LATS1, PRKD1, FER, STK26, MAP2K1, MTOR, CDC42BPB, MST1R, AP2B1, PRKACB, CPNE3, CSNK1A1, AKT1, PRKAA2, WEE1, MAP4K2, PTK2, GSK3A, MAP4K3, CCNB1, PRKCSH, TLK2, EZR, STK3, PRKD2, MASTL, PKN2, AURKA, PRKG1, NEK9, AKAP12, ACSL3, PKN1, TOP2A, STK4, JAK1, EPHA4, STK24, NEK2, TOP2B, INSR, CAMK2D, EIF2AK2, PARP1, PRDX3, CLK3, PHKA2, RIOK2, IKBKE, MAP3K1, TRAF2, NEK3, CDK7, CSK, NUAK1, AKT2, AP2A2, MAP3K3, ABL1, FGFR3, RPS6KA5, ACVR1, DNAJA3, MARK3, SFN, FLT4, FRK, MAP3K2, TYK2, IRAK4, RPS3, CDK9, YWHAZ, PKMYT1, CAMK2B, CLK1, AXIN1, MAP3K11, TNIK, PXK, CCNK, TGFBR1, TLK1

Column: NIHMS1721004-supplement-Supplementary_Data.xlsx-7-Gene_names
Genes (203): MAPK1, STK26, PRKAB1, TOP2B, EPHA6, RPS6KA2, MAPKAPK5, RIOK2, TOP2A, AAK1, PKN2, CDK13, CHEK2, WEE1, PRKD2, EPHB2, PHKA1, MAP2K5, FLT4, IKBKE, DDR1, CCNK, MAPK8, SFN, BMP2K, FGFR2, CHP1, CCNB1, MARK3, MAP4K2, EPHA2, CLK2, PARP1, CLK3, AP2B1, DNAJA3, CSNK2A2, PRKG1, EPHA7, IGF1R, RIPK2, MARK2, PTK2, INSR, YWHAG, CAMK2D, PDCD10, CSNK1A1, MERTK, KIDINS220, MAP2K6, PLK1, PRKAR2A, RPS19, NEK2, MARK1, PAK4, CDK2, CCNH, BUB1, MET, RPS6KA5, TLK2, STK33, MAP4K3, STK3, LIMK1, ABL2, MAP3K2, TBK1, MAP3K1, RCC2, TNIK, RPS3, LYN, PHKB, ACSL3, CHEK1, PRKCQ, PRKDC, FGFR3, BRSK2, SRC, AP2A1, MAP2K2, PRKCSH, MAP3K5, FER, MAPK3, NEK3, CDK7, EPHA4, MACROH2A1, MAP3K3, TNK2, EPHA1, ULK3, CDK12, VDAC1, STK24, EEF2, SIK2, STK38L, NEK1, FYN, NSF, TRAF2, CDK5, PRDX3, ADCK1, TRAP1, NUAK1, PHKA2, AP2A2, ACVR1B, AURKB, ERN1, HSPB1, CLTC, PRKD3, PKMYT1, PEBP1, PRKAG2, FRK, MST1R, MASTL, EIF2AK2, RPS6KA3, ABL1, PTK2B, AURKA, PGAM1, PRKD1, EPHB4, CDC42BPB, MAP4K4, PKN1, AKT1, EZR, CAD, PRKACB, MAP2K3, MAP3K11, STK4, PHKG2, GRB2, JAK1, LATS1, YES1, CLK1, GSK3B, GAK, PRKAA1, PLK4, EGFR, CPNE3, PTK6, AKAP12, TYK2, YWHAZ, AKT2, TRIM28, HINT1, RACK1, MAP4K5, STK38, TGFBR1, SYK, MAPK9, DAXX, MAP2K1, EIF2AK4, PXK, STK25, TLK1, IRAK4, PRKAG1, GSK3A, STK10, CSK, RPS6, ACVR1, AXIN1, SIK3, NPM1, CAV1, CDK9, MTOR, SLK, BMPR1A, CAMK2G, CAMKK2, PRKCD, MYLK, MELK, CAMK2B, RPS6KA4, NEK9, HCK, MAP3K4, RPS6KA1, PRKAA2, TEC

Column: NIHMS1721004-supplement-Supplementary_Data.xlsx-PAIR1-Gene_names
Genes (227): CPNE3, CDK17, PTK2, HEXIM1, PRP4K, DDR1, PTK2B, RPS6KA3, AURKA, MTOR, EPHB2, AP2A2, ATR, GSK3B, SIK2, LATS2, AP2A1, MAPK9, VDAC1, EEF1A2, DSP, VRK1, YES1, STK4, TRIM28, MACROH2A1, HCK, PKN3, TNK1, CAMK2B, TGFBR1, PKP2, PHKA1, CAV1, CLK2, STK17A, MINK1, PRKAG1, MET, EPHB4, RPS6KA5, FGFR2, MARK3, MAPK8, BMPR1A, BRSK2, TOP2B, NUAK1, LIMK1, STK10, PRDX3, TNK2, COQ8B, NEK9, HMGA2, MAP3K4, CLK1, EPHA7, PGAM1, PHKB, PRKACB, MERTK, CAMK1, PRKD3, EPHA2, NEK1, TBK1, CSNK2A2, FGFR1, ABL1, PRKG1, WEE1, EEF2, NEK3, CCNB1, TNIK, MST1R, SYK, YWHAG, BAZ1B, ABL2, MAP2K3, AAK1, IRAK1, GRB2, CLTC, MAP2K7, PRKAA2, MARK2, RPS19, FYN, PEBP1, ERN1, HIPK2, PHKA2, PKN1, CAMK1D, CDC42BPB, AKT2, EPHA4, MAP3K3, AURKB, CSNK1G2, GAK, FLT4, IRAK4, CAMK2D, PRKAA1, STK17B, PKMYT1, ACVR1B, PARN, CDK2, PRKD2, RPS6KA4, CHEK1, CDK9, PRKDC, INSR, EIF2AK2, MAP2K6, ERN2, CAMK2A, TOP2A, GSK3A, MAP4K5, TLK2, MAP4K2, BMP2K, EZR, FER, MAP3K2, DYRK1A, ULK3, CSNK1A1, TRAP1, DNAJA3, PRKCQ, CAMK2G, RPS6KA1, PRKAR2A, AKAP12, AKT1, MAP4K3, PDCD10, EIF2AK4, CSK, SFN, RIOK2, TYK2, STK39, STK33, RACK1, MAPKAPK5, MAP3K11, CHP1, RIPK2, LYN, STK38L, BUB1, CLK3, LATS1, PAK4, ELAVL1, SLK, FRK, TRAF2, PRKD1, HINT1, ADCK1, RPS3, PLK1, PHKG2, STK3, STK38, RCC2, TTK, MAP3K1, MAP4K4, IGF1R, CDK13, PLK4, SRC, MAPK6, EPHA1, CDK12, PRKCD, JAK1, YWHAZ, PARP1, CDK7, KIDINS220, SIK3, CDK5, MAPK1, MAP3K5, MAPK3, PRKAB1, EGFR, MELK, CAMKK2, MYLK, MAP2K2, STK24, MAP2K5, HSPB1, NPM1, RPS6, AKAP17A, MARK1, STK26, FIP1L1, TEC, CCNH, CHUK, MAP3K21, AP2B1, PRKAG2, TLK1, PTK6, TTN, IKBKB, GSTP1, ACVR1, CHEK2, MAP2K1, MASTL

Column: NIHMS1721004-supplement-Supplementary_Data.xlsx-KIRA9-Gene_names
Genes (225): EPHB2, MASTL, FGFR2, RCC2, PRP4K, HMGA2, SFN, STK38, MAP2K6, YES1, MAPKAPK5, MAP3K11, SLK, KIDINS220, HIPK2, GAK, PRKCD, NEK1, STK39, STK17B, EPHA2, GRB2, NEK3, BUB1, LATS2, FLT4, STK3, MYLK, CSNK1A1, RPS6, TRAF2, IRAK1, CDK9, TTN, PLK1, EPHB4, WEE1, PARN, STK33, MARK2, MAPK9, ACVR1, SIK3, DSP, YWHAZ, MAP4K3, MAPK6, PRKD2, VRK1, MAP3K5, ERN1, AAK1, RPS19, TNK1, MAPK3, CHUK, EIF2AK2, INSR, MAP4K2, NEK9, MERTK, EGFR, PRKAA1, RPS6KA3, LATS1, PRKAG1, CAMK2A, CAV1, RIOK2, NPM1, RACK1, BAZ1B, PRKCQ, RPS6KA4, GSTP1, EPHA1, AKAP12, ERN2, PRKACB, CAMK2D, PLK4, BRSK2, MAPK1, SRC, PRKAG2, TTK, CDK7, CDK5, MAP4K4, TEC, MAP2K1, RPS6KA1, PRKD3, MAP3K21, PHKG2, FYN, GSK3B, STK38L, PTK2B, TOP2B, MINK1, NUAK1, AP2B1, AKT1, PKN3, STK4, IGF1R, PRKAA2, CLTC, LIMK1, STK17A, STK26, PRKD1, CDK2, PRKAR2A, TRAP1, AURKA, RPS3, PDCD10, PHKA1, TYK2, STK24, DDR1, EEF2, AURKB, CSNK1G2, CCNH, PHKA2, HEXIM1, PRKG1, CDK17, CDC42BPB, CHP1, CDK12, TLK2, JAK1, PHKB, MAP4K5, CSK, AKAP17A, CAMKK2, ABL2, PTK2, MAP2K7, MAP3K3, CDK13, AP2A2, TNIK, PAK4, PGAM1, EPHA4, MARK3, LYN, ULK3, ADCK1, MAP2K2, CAMK1, MST1R, SIK2, EPHA7, TGFBR1, BMP2K, TLK1, IRAK4, TRIM28, MELK, MARK1, MAP2K3, PEBP1, AKT2, FIP1L1, EZR, PTK6, CCNB1, MAP3K2, STK10, CLK1, MAPK8, COQ8B, CHEK1, CAMK1D, TOP2A, PKN1, SYK, PRKDC, EEF1A2, IKBKB, TNK2, YWHAG, DNAJA3, ABL1, PKMYT1, HCK, MET, CSNK2A2, MAP3K1, FRK, RIPK2, BMPR1A, CHEK2, GSK3A, CLK2, HINT1, AP2A1, RPS6KA5, HSPB1, MACROH2A1, DYRK1A, PRKAB1, MTOR, EIF2AK4, CLK3, MAP3K4, FER, CPNE3, PARP1, TBK1, MAP2K5, VDAC1, CAMK2B, PRDX3, ATR, ACVR1B, CAMK2G, FGFR1

Column: NIHMS1721004-supplement-Supplementary_Data.xlsx-PAIR2_2_5_uM-Gene_names
Genes (143): PTK2B, CAMK1, PRKAB1, EPHB2, RIOK2, STK26, CAMKK2, CDK5, CSNK1A1, PKMYT1, NEK3, CCNB1, MAP3K1, CKS1B, NEK9, TNIK, BRSK2, PIK3R4, INSR, MAPK15, MAST3, NEK2, PRKAA2, GSK3A, CSNK2A2, AURKB, FER, IRAK4, BUB1, MAPKAPK5, SIK2, MAPK3, FLT4, RPS6KA3, MERTK, EPHA2, MAP2K2, CDK7, DDR1, PTK6, ACVR1B, STK38, STK3, SFN, MTOR, PRKG1, IGF1R, MAP2K5, AAK1, MAP4K4, FGFR1, AKT1, EGFR, MAP3K21, MAP3K5, ERN1, AURKA, MAP3K11, MARK3, CAMKK1, RPS6KA1, WEE1, JAK1, RET, FRK, GAK, CDK10, CHEK1, TGFBR1, CDK9, FGFR3, ABL1, STK33, PTK2, RPS6KA4, BMP2K, ULK3, SLK, STK4, MAP3K2, PKN1, EPHA1, PAK4, TYK2, MAPK9, IRAK1, EPHB4, MARK2, MAP4K2, CAMK2D, TNK2, FGFR2, TTK, CLK3, TNK1, TEC, MAPK1, CAMK2G, PRKAG1, PLK1, MAP4K3, TBK1, RIPK2, LATS1, PRKAA1, CDK4, STK17A, MAP4K5, MAPK14, MAP2K1, GSK3B, MARK1, MAPK8, FYN, AKT2, ABL2, STK24, TP53RK, SRC, RPS6KA5, CHEK2, MAP3K3, LIMK1, MET, CAMK2B, CLK1, NEK1, EIF2AK2, YES1, STK10, CLK2, CDK2, MAP3K4, CDK12, PRKD2, PLK4, CSK, TLK2, MST1R, MELK, CDK17, PRKDC, LYN

Column: NIHMS1721004-supplement-Supplementary_Data.xlsx-PAIR2_10_uM-Gene_names
Genes (149): SRC, MAP3K11, NEK2, ABL1, EPHA2, TYK2, GSK3A, CAMK2G, TNK2, CDK9, CDK12, RPS6KA5, RIPK2, PRKAB1, INSR, EPHB4, SIK2, CSNK1A1, EIF2AK2, MARK3, CKS1B, CSNK1D, CLK3, PKMYT1, MAP2K1, RIOK2, CDK4, MAPK9, PTK6, WEE1, STK26, MTOR, IGF1R, JAK1, LATS1, PKN1, CDK17, IRAK1, EGFR, YES1, CDK10, MAPKAPK5, TNIK, MAPK1, AURKA, CLK2, RPS6KA1, CDK7, MAP2K5, MAPK8, PTK2, TTK, MST1R, MAP3K6, CLK1, CAMK2D, STK10, EPHB2, MERTK, RPS6KA3, MAP3K1, AURKB, PRKAA1, MAP3K12, CDK5, CSNK1E, NEK3, DDR1, TBK1, ATR, IRAK4, MAP3K5, CDK2, STK33, EIF2AK4, CHEK2, FRK, MAPK3, LIMK1, NEK9, MAP4K4, ABL2, PRKG1, FYN, LYN, BMP2K, PRKAA2, PTK2B, TLK2, CAMKK1, CAMK1, FGFR1, CAMKK2, SLK, PHKG2, FLT4, STK17A, MAP4K5, MARK2, PKN3, PLK4, NEK1, MAP3K3, STK38, MAPK14, TGFBR1, CSNK2A2, EIF2AK1, FER, MET, ERN1, FGFR2, MAP4K2, STK4, GAK, MAST3, AAK1, CKS2, TEC, CSK, TAOK2, EPHA4, MAP4K3, RPS6KA4, MARK1, MAP2K2, SIK3, PRKDC, RET, CAMK2B, CHEK1, PAK4, PRKD2, DYRK1A, EPHA7, PDPK1, PLK1, CDK16, GSK3B, TNK1, BRSK2, MELK, ULK3, PRKAG1, MAPK15, STK3, BUB1, MAP3K2, MAP3K21
